Paper: PMC10861813
Gene lists read by software from the paper's tables and supplementary files (Rummagene). Names were converted to human gene symbols, whatever the organism studied; row order is not kept.

Column: jcav15p1414s1.pdf-1-ENSG00000089022; jcav15p1414s1.pdf-1-MAPKAPK5
Genes (41): MIMS1, UBE2M, CCDC97, TNNC1, NAA25, TRIM4, PIGU, RGL1, QTGAL, IKZF3, PDGFB, BICC1, CDKN1A, RPL28, MZF1, GTF2A2, MED1, YIF1A, METTL27, MMP11, EEF1A2, B9D2, MPRIP, ECHDC2, SMAD6, ACTR1B, BMP2, CHMP2A, LAMC1, ARPC5, PTPN11, SCP2, GPBAR1, ABHD12B, CCM2, CLDN4, TET2, UTP11, ABHD11, AAMP, PGAP3
